Paper: PMC5760548
Gene lists read by software from the paper's tables and supplementary files (Rummagene). Names were converted to human gene symbols, whatever the organism studied; row order is not kept.

Column: fmicb-08-02521.nxml--Unnamed_0
Caption: been reported; those occurring in a small proportion of patients are listed in Table **2**  Inborn errors and genetic syndromes in which there is dysregulation of EBV or of other herpesvirusesLYSTArtemisALPS*MCM4IL2RGGATA2IL-10/IL-10RLigIVATMWASRAB27ACXCR4 (WHIM)TBX1NFκB1DOCK8STAT3LRBAZAP70CARD11SP110 (VODI)MALT1NEMOSTIM1/ORAI1INFRG1OX40/CD34
Genes (15): MALT1, LYST, WAS, STAT3, DOCK8, IL2RG, ZAP70, GATA2, CARD11, IKBKG, TBX1, RAB27A, MCM4, LRBA, ATM
